Paper: PMC8803836
Gene lists read by software from the paper's tables and supplementary files (Rummagene). Names were converted to human gene symbols, whatever the organism studied; row order is not kept.

Column: 41467_2022_28243_MOESM2_ESM.xlsx-Figure_4c-Unnamed_1
Genes (6): IL10, IL13, IL2, IL4, IL5, IL6
